Paper: PMC10201771
Gene lists read by software from the paper's tables and supplementary files (Rummagene). Names were converted to human gene symbols, whatever the organism studied; row order is not kept.

Column: 12864_2023_9385_MOESM1_ESM.xlsx-ST5-Unnamed_1
Caption: A total of 4,443 genes were differentially expressed after irradiation (2,644 and **1**)  Additional file 1: Supplementary Tables
Genes (83): ABHD5, ADA, ADD3, ALOX5, ANGPTL3, ARHGAP8, ASCL2, BANK1, BSG, CAT, CBLN4, CCL17, CD4, CENPE, CHRM4, CIDEC, CYP2C18, DACH1, DDX3Y, DGAT2, EIF1AX, EIF1AY, ELOVL7, ERN2, FAM13A, FGB, FOXO1, FYB2, GDPD5, GPX4, HMMR, HTR1D, IL3RA, INMT, ISYNA1, KDM5D, KIF15, KIF20B, LITAF, LRP8, LRRC31, MAP7D2, MLPH, MNS1, MT-ND1, NPNT, NUF2, OFD1, P2RY8, PANX2, PARPBP, PLD4, PLIN2, PNPLA2, POLR2E, RAB3B, RGS3, RPS4Y1, RPS4Y2, S100P, SEC14L1, SLC30A2, SLC46A1, SORBS3, SORD, SPATA17, SPINK2, SYTL2, TBL1Y, TFE3, TMCO4, TNFRSF11B, TP53INP2, TRAPPC2, TRPC5OS, UCP2, USP9Y, UTY, VKORC1L1, ZC3H7B, ZFX, ZFY, ZNF726

Column: 12864_2023_9385_MOESM1_ESM.xlsx-ST7-Unnamed_1
Caption: A total of 4,443 genes were differentially expressed after irradiation (2,644 and **1**)  Additional file 1: Supplementary Tables
Genes (12): ANGPTL3, CCL23, CLVS2, FOSB, HBEGF, ISX, LCN2, NKAIN4, NR4A1, PROM2, SPATA17, TMEM258

Column: 12864_2023_9385_MOESM1_ESM.xlsx-ST8-Unnamed_1
Caption: A total of 4,443 genes were differentially expressed after irradiation (2,644 and **1**)  Additional file 1: Supplementary Tables
Genes (8): CXCL9, LRMDA, NELL1, OAS2, OAS3, RAC2, REG1A, TGM1

Column: 12864_2023_9385_MOESM1_ESM.xlsx-ST13-Unnamed_1
Caption: A total of 4,443 genes were differentially expressed after irradiation (2,644 and **1**)  Additional file 1: Supplementary Tables
Genes (20): ABCB9, AHCYL2, CAPN8, DDX3Y, EIF1AY, GPT2, KDM5D, MMP10, MMP8, NKAIN4, OFD1, RPS4Y1, RPS4Y2, TBL1Y, TMEM278, TRAPPC2, USP9Y, UTY, ZFX, ZFY

Column: 12864_2023_9385_MOESM1_ESM.xlsx-ST13-Unnamed_10
Caption: A total of 4,443 genes were differentially expressed after irradiation (2,644 and **1**)  Additional file 1: Supplementary Tables
Genes (22): CABP7, CCR9, DDX3Y, EIF1AY, FGF19, GCG, HOXB8, ITK, KDM5D, MAP7D2, MT-ATP6, PFKFB1, PUDP, RPS4Y1, RPS4Y2, ST8SIA1, TBL1Y, TFPI2, TRAPPC2, USP9Y, UTY, ZFY

Column: 12864_2023_9385_MOESM1_ESM.xlsx-ST15-Unnamed_1
Caption: A total of 4,443 genes were differentially expressed after irradiation (2,644 and **1**)  Additional file 1: Supplementary Tables
Genes (29): ALPI, APOBEC3A, CR2, CYP2J2, DRAM1, EDIL3, FBP1, FCRL3, FLVCR1, IGSF10, KCNJ16, KLHL32, LPAR1, NKAIN4, PADI2, PLA2G4F, PTPRQ, RASL10B, SETD6, SLAMF1, SRGAP3, TFF1, TFF2, TFF3, TNFSF11, TNFSF13B, VASN, XDH, ZFP36L1

Column: 12864_2023_9385_MOESM1_ESM.xlsx-ST16-Unnamed_1
Caption: A total of 4,443 genes were differentially expressed after irradiation (2,644 and **1**)  Additional file 1: Supplementary Tables
Genes (289): AADAC, ABTB3, ACER2, ACSL4, ACSL6, ADAMTS17, ADAMTS4, ADAMTS9, ADGRE2, ADSL, AIM2, ALAD, ALDH1A3, ALDH6A1, ANGPTL4, ANXA2, AQP10, ARID5A, ASRGL1, ASS1, AZIN2, B4GAT1, BATF3, BCL2A1, BMP3, BST1, CA11, CACNA1B, CALR3, CBLN4, CCDC121, CCN2, CCND1, CD274, CD33, CD69, CDC7, CDH16, CEMIP, CGA, CHGB, CHI3L1, CHRDL2, CLCA4, CMPK2, CRISPLD2, CSF3R, CTF1, CTLA4, CXCL3, CXCL8, CXCL9, CYP17A1, CYP1A1, CYP2S1, CYSTM1, D2HGDH, DAND5, DAPP1, DENND3, DHRS7, DHRS9, DNASE2B, DOCK10, DUOXA2, DUSP2, DUSP4, EGR1, ENOSF1, ENPP3, EPHA2, EPHX1, EPS8L1, EPSTI1, ETS1, F3, FAM174A, FAM20A, FAXDC2, FCN1, FDXR, FHIT, FN3K, FOSL1, FZD7, GABRA2, GAL, GBP3, GCKR, GCNT1, GIMAP7, GIP, GJB3, GJB6, GLB1L, GNA14, GNRH1, GPR183, GPT2, GPX2, GPX4, GRAMD1B, HEPHL1, HGF, HIF1A, HIGD2A, HK2, HSD17B4, HSPB2, HYKK, IDO1, IER3, IFT27, IL18R1, IL1A, IL1R2, IL1RAP, IL1RN, IL21R, IL23A, IL2RA, IL4R, IL6, ITGA2, KCNK10, KHDRBS3, KIAA1549L, KLHL32, KLK10, KRT23, KRT7, KTN1, KY, KYNU, LEMD1, LIF, LILRB4, LRP8, LYPLAL1, MADCAM1, MAF1, MAMDC4, MARCKSL1, MBOAT2, MDFI, MDM2, MEFV, MMACHC, MMEL1, MMP1, MMP7, MT-CO2, MT-ND1, MT-ND4, MUC1, MX2, NEK10, NKAIN4, NMT2, NOXO1, NR0B2, NR4A2, NRG1, NRG2, NSUN3, OAS2, OTOP3, PADI2, PCBD1, PCDH18, PDE4B, PDP2, PDX1, PEBP1, PFN2, PGBD4, PGRMC2, PHF24, PHLDA1, PI15, PI3, PITPNC1, PKIA, PLAU, PLAUR, PLEKHG2, PLEKHN1, PLLP, PM20D1, POU2AF3, PPP1R14C, PPP1R1A, PPP2R2C, PRADC1, PRDM16, PREP, PRIMA1, PRPSAP1, PRRG1, PTMS, PURA, PXMP2, RAB6B, RALB, RBP1, RGS16, RIPK2, RNF122, RNF182, RNF213, RPS17, RPS26, RRP12, RTL6, S100G, S1PR3, SCARB1, SDC4, SEPTIN3, SERPINA1, SERPINB2, SERPINB5, SERPINB8, SERPINE2, SFN, SH3KBP1, SHC4, SLA, SLC10A2, SLC16A13, SLC16A6, SLC16A9, SLC26A5, SLC27A4, SLC2A3, SLC4A11, SLC6A5, SLC7A11, SLC7A5, SMAGP, SNX16, SOAT2, SOCS3, SQOR, SRD5A1, SRRM3, SSTR1, SSU72, ST8SIA3, ST8SIA4, STOM, STOML1, STRIP2, SULT1B1, SULT1C2, SYNCRIP, SYTL3, TAC1, TAC3, TBC1D17, TCF23, TFF1, TIFA, TM4SF1, TM4SF4, TMEM182, TMEM63C, TMPRSS15, TMPRSS5, TNFRSF11B, TNFRSF6B, TNFRSF9, TNIP3, TRAT1, TREML2, TRPV5, TUBA8, UGT3A1, VCAN, WARS1, WDR13, WDSUB1, WFDC1, ZKSCAN3, ZNF157, ZNF385B, ZNF594, ZNF658, ZNF662

Column: 12864_2023_9385_MOESM1_ESM.xlsx-ST18-Unnamed_1
Caption: A total of 4,443 genes were differentially expressed after irradiation (2,644 and **1**)  Additional file 1: Supplementary Tables
Genes (70): ABO, ACTC1, ADA, ADAMTS4, ANKRD30A, AQP10, ARHGAP8, BCL2A1, CAT, CEACAM18, CEMIP, CHRDL2, CLCA4, CSF3R, CXCL9, DGAT2, DHRS9, DUOXA2, ELOVL7, EPHX1, EVI2A, FAM107B, FAM20A, FN3K, GCNT3, GPX4, IDO1, IRF5, ITGA2, LAMA1, LRP8, MMP7, MT-ATP6, MT-CO2, MT-ND1, MUC1, NDUFB10, NKAIN4, NMT2, NRG2, PCBD1, PDX1, PFKFB1, PI3, PKLR, RAB11B, RASA2, RASGRP3, RGL1, RGS3, S100A8, S100A9, S100G, SDHA, SELENBP1, SERPINB2, SERPINB5, SLC27A4, SLC46A1, SORBS3, SSTR1, SYTL2, SYTL3, TFPI2, TNFRSF11B, TRPV5, TSKU, TUBA8, VKORC1L1, ZC3H7B

Column: 12864_2023_9385_MOESM1_ESM.xlsx-ST18-Unnamed_11
Caption: A total of 4,443 genes were differentially expressed after irradiation (2,644 and **1**)  Additional file 1: Supplementary Tables
Genes (146): AADAC, ABCA4, ACER2, ACHE, ACKR1, ACOT12, ACSL4, ADAMTS4, AKR1C2, ALAD, ALDH5A1, ANGPTL3, ART4, ASAH2, ASIC2, ASRGL1, BCO1, BST1, C5, CACNA1B, CACNB2, CBLN4, CCDC110, CD36, CDH16, CHRM4, CKM, COL11A1, CPT1A, CSF3R, CSPG5, CSRNP3, CYP17A1, CYP4A11, CYSTM1, DACH1, DHRS7, DNASE2B, EBAG9, EGR1, ENPP3, EPHA2, EPS8L1, ESRRG, FAXDC2, FGB, FHIT, FN3K, FUCA1, GARIN4, GATA4, GCNT1, GIMD1, GJB3, GNAT2, GPRC5A, HEPHL1, HGF, HK2, HSD17B4, IER3, IFT27, IL1RAP, IL4R, IMP3, INF2, IVNS1ABP, JUNB, KLK3, KRT23, KRT7, LCN15, LCT, LDLR, LIF, LONP2, LRRN2, LYPLAL1, MAMDC4, MATN2, MBNL3, MBOAT2, MMACHC, MMEL1, MRO, MT-CO2, MT-CO3, MT-ND2, MT-ND4, MYPN, NIBAN2, NKAIN4, NLRC4, NLRP7, NME6, NOXO1, NUPR2, OLFM4, PCDH18, PCP4L1, PDX1, PEBP1, PFN2, PGBD4, PHYHIP, PI15, PKD1L3, PLA2G1B, PLD1, PLLP, PPP2R2C, PTX3, RALB, RNF182, SBNO2, SCARB1, SEPTIN3, SFN, SHC4, SLC16A13, SLC16A9, SLC27A4, SLC6A5, SOCS3, SP4, SPINK2, SRD5A1, SULT1B1, SULT1C2, SULT1E1, TBATA, TFF1, TM4SF4, TMEM116, TMEM243, TNFAIP2, TNNI1, TOP1MT, TPK1, TREML2, UNG, XK, ZNF385B, ZNF493, ZNF662, ZSWIM4
